Paper: PMC9805353
Gene lists read by software from the paper's tables and supplementary files (Rummagene). Names were converted to human gene symbols, whatever the organism studied; row order is not kept.

Column: v1.xml-Table_1-Gene
Genes (9): BGLAP CAT GAPDH GPX1 RUNX2 SIRT1 SOD1 SOD2 SP7
